Source: Rummagene, which extracts columns of genes from supplementary tables. Genes are given as human symbols even where the study used another organism, and not in the table's order.

Genes (9): CD226, CD27, CD28, CD4, CD8A, HAVCR2, KLRK1, LAG3, TNFRSF8
Column: 41467_2024_45449_MOESM1_ESM.pdf-2-Marker

Paper: PMC10848161
